Paper: PMC5862619
Gene lists read by software from the paper's tables and supplementary files (Rummagene). Names were converted to human gene symbols, whatever the organism studied; row order is not kept.

Column: oncotarget-09-13834-s002.docx-0-Gene_Symbol
Caption: low-risk BRAFMT tumors in the discovery subset (Supplementary Figure 1), we identified 83 probesets (**Supplementary Table 1**)
Genes (61): IER5L, HES6, PHLDA3, TNFSF4, NKIRAS1, GMDS, IMPA2, SKP2, NT5E, KIAA1671, PSMG4, NOX1, GJB5, PRR9, MFGE8, NPC1L1, GJB3, TRIM15, KLK10, COBL, PPP1R15A, IGFBP6, TSPAN13, GAS1, CDA, KREMEN1, TGFB2, ALPP, RGS4, CYSRT1, SPRED2, PAEP, AGR2, EPYC, C2orf72, ELAPOR1, PER2, C3orf70, HSPA6, BCL2L1, CCL7, VEGFB, RBMS2, SLC22A23, KRT16, FST, DDIT3, ANGPTL1, DUSP14, DNAJB1, DNTTIP1, CDC50B, TAGLN3, NRARP, MYH4, PIP5K1B, FXYD5, AEBP1, HCFC1R1, PDP1, LARGE1

Column: oncotarget-09-13834.nxml--Symbol
Caption: hypoxia pathways in the BRAFMT tumors with the highest-risk of disease relapse (Supplementary Figure **2**)  Gene list associated with relapse in BRAFMT tumorsAGR2C2orf72C3orf70COBLEFNA2GATA6-AS1GMDSHES6IMPA2KIAA1324KIAA1671KREMEN1LARGENOX1NRARPPER2PIP5K1BPSMG4SKP2SLC22A23SPRED2TMEM30BTRIM15TSPAN13
Genes (40): MYH4, HCFC1R1, BCL2L1, KLK10, DDIT3, PHLDA3, CDA, VEGFB, TNFSF4, NPC1L1, CCL7, GJB3, DNAJB1, IER5L, ALPP, ANGPTL1, HSPA6, CYSRT1, EPYC, GJB5, MFGE8, KRT16, TGFB2, IGFBP6, NT5E, PRR9, TAGLN3, CCDC71L, RBMS2, PPP1R15A, GAS1, PDP1, RGS4, FST, NKIRAS1, DNTTIP1, AEBP1, FXYD5, PAEP, DUSP14

Column: oncotarget-09-13834.nxml--Symbol_1
Genes (23): TRIM15, EFNA2, C2orf72, SKP2, NOX1, COBL, SLC22A23, CDC50B, AGR2, KIAA1671, PER2, HES6, ELAPOR1, PSMG4, LARGE1, NRARP, KREMEN1, GMDS, C3orf70, TSPAN13, PIP5K1B, SPRED2, IMPA2

Column: oncotarget-09-13834-s003.docx-0-Gene_Symbol
Caption: in KRASMT tumors and identified 139 probesets associated with risk-of-relapse in this genetic subgroup (**Supplementary Table 2**)
Genes (116): LY96, ZDHHC2, TNFSF13B, CXCL8, SAMD9L, BIRC3, LYZ, SSR3, NDC80, SOCS6, GALNT1, PTGS2, STEAP1, RAB27B, IFI44, DSE, CXCL11, ANXA1, TNFAIP6, TWSG1, TCF12, PDK1, PBK, TIFA, BNIP3L, BCL2A1, SGMS1, MUC20, APOBEC3G, STXBP6, CARD16, TMEM45A, B4GALT6, PNMA2, IFI6, CEP76, TDO2, KITLG, FGFR1OP2, GIMAP2, SCNN1B, CSF2RB, TNFAIP8, TGFBR1, CXCL10, RNF125, TMEM176A, SLC28A3, PYGB, RNF138, MMP12, IMPACT, SFR1, CHAC2, FCGR3B, SOD2, PLXNC1, SAMSN1, GAS2L3, RABGAP1L, PLAAT4, BAG2, FBXO22, ELK3, PTPRC, MIB1, GZMA, HSPA13, BCL2, DNAJB9, KDSR, SACS, KCTD3, RPL22L1, SMAD4, CYTIP, SMCHD1, CXCL13, SAMD5, HAUS1, CLEC2B, PHLDB2, AMIGO2, RASGRP1, LACTB2, MDM2, IL7, FUT8, SS18, CFI, TNFSF11, AGR3, TRIM22, RHOBTB3, IFIT3, MUC12, CALHM6, SERPINI1, CXCL9, CASP1, PMAIP1, PLA2G4A, SLAMF7, OGFRL1, RBBP8, HINT3, GBP1, FGL2, DOCK8, IFI16, ERO1A, CA4, SLC39A6, KYNU, RPRD1A, LGR5
